Paper: PMC8636386
Gene lists read by software from the paper's tables and supplementary files (Rummagene). Names were converted to human gene symbols, whatever the organism studied; row order is not kept.

Column: mmc2.xlsx-B_cell_gene_modules-TF
Caption: and COVID-19-infected individuals were 62 and 65 years, and many people had pre-existing conditions (**Data S1**)  Data S1. Aggregated supplemental data containing subject demographics and covariates, gene modules scores, statistically significant gene modules, machine learning model metrics, gene set enrichment for monocytes, correlations between monocyte module scores on days 1 and 5, and meta-analysis results, related to Figures 1, 2, 3, and 4
Genes (321): ING3 TFAP4 ELK3 SMAD3 LARP4 ECSIT SPATS2 ATF6 ZNF107 ZNF92 PTPMT1 NFIC ZNF800 SMAD4 RBMS1 HDAC8 RARA XPA CCNT2 THAP5 DDIT3 CREB1 CYB5R1 MAPK1 TIMM44 SNAPC5 SMC3 KLF10 ING4 RNF138 MXI1 XBP1 NUP107 RUNX1 ZC3H7A NCOR2 CFL2 MRPL2 BATF CEBPZ DNAJC21 ZNF688 TSN E2F5 RXRB REST TP53 DHX36 HCFC1 NFYB RBM22 ZNF429 ZBTB11 KRABD5 NNT CEBPB ADNP2 IRF9 RPS6KA5 MIOS KDM4C MAZ MLX SMAD2 PHTF1 LUZP1 METTL3 FUBP1 MSI2 MYNN LMO2 ARID3A ZNF766 TCF3 RUNX3 TBP ADARB1 ZNF83 ZNF84 ZKSCAN1 CREBZF ZNF880 ZNF138 MED30 ZNF236 NFYC ATF1 CBFA2T2 MAP4K2 POLE3 RUFY3 RELA UGP2 EXOSC3 HIVEP2 GABPA ZSCAN18 SMARCC2 ZNF672 DNTTIP1 NFE2L2 RUVBL1 PIK3C3 ELK4 SP4 CTCF ZNF430 IRF4 PRNP BANP ZNF652 ZNF397 MBD2 WRNIP1 POU2F1 EP300 MBD1 ATF5 POLD2 MDM2 RBPJ MBNL2 PRDM4 DBP TFDP2 ZNF217 SIRT6 ZNF524 TBL1XR1 ZNF639 NOC2L NMRAL1 CUX1 ZNF37A BHLHE41 ZNF335 ZNF33A NFAT5 DMAP1 ZHX2 ADNP ZNF326 GTF2B ZNF281 ZFP14 E2F4 ZNF444 ZBED1 ZNF224 TRIM28 CREB3 MEF2D PPP1R10 VEZF1 ELF2 ZNF267 ZNF33B ZNF721 MECP2 ATF2 ZHX1 HLTF PSMC2 SMARCA4 ASPSCR1 YEATS4 ZNF394 ZNF91 ZEB1 ZNF480 ZBTB16 ZNF32 FOXN3 ZNF143 GABPB1 KDM5B MGA ZNF146 ZNF708 SP3 ZNF506 ZNF451 TOB2 ZBTB44 ZNF148 RFXANK THAP11 ZNF10 ASCC1 ZFY MAFG PURA HMBOX1 ZNF675 KDM2A KLF4 ZNF770 LAS1L UTP18 USF1 NR1D2 ARID5A KLF9 CTNNB1 SMAD5 RLF GTPBP6 TRMT1 ZNF669 GTPBP1 ASH2L ZNF830 FOXN2 TBPL1 ID1 PBX2 MSRA C19orf25 CTBP1 PDS5A NFATC3 ZNF622 GTF3C5 KLF12 ZNF75A ZBTB1 ZNF692 FOXO1 TIA1 ZNF280D ETV6 HMG20A ZNF600 NFATC1 ZFP90 PHF21A AGGF1 ZBTB40 SETDB1 SETBP1 ZNF22 JAZF1 RFX3 METTL14 CBFB MTF1 NUP133 RFC2 ZBTB43 PSMD12 UBE2V1 GMEB1 TGIF1 HIVEP1 PDLIM5 MZF1 SMARCA5 TCF12 DAZAP1 ZFX TERF1 TRIM33 GTF2H3 ZRSR2 HMG20B CREB3L2 GOT1 DIS3 PDCD11 USP39 SATB1 IRF3 CCDC25 ZNF431 NFKB2 BACH1 IVD XRCC1 DUS3L NUAK2 MLXIP ATF3 CEBPG LARP1 BAD SIN3A KAT2A RBM7 DEAF1 TGIF2 TOPORS HBP1 AHCTF1 NFKB1 ZNF655 ZNF821 ZNF24 CPSF4 OTUD4 THAP1 GADD45A MAGEF1 TAF1 ZNF226 ZBTB24 BCL3 TFAM ZBTB35 NCBP2 CRTC2 ZNF160 ZNF76 VPS72 R3HDM2 MRPL1 CNOT4 GAR1 PPP5C UBE2K ZNF490 ZNF3

Column: mmc2.xlsx-CD4_T_cell_gene_modules-TF
Genes (272): TOPORS RNF114 ZNF451 ZNF580 TRIM33 MGA THAP1 AGMAT CXXC1 MBD2 TCF12 FOXO1 ZNF431 SREBF2 ZNF430 BAD SSBP3 UBE2V1 ZRSR2 GOT1 ZNF217 PIK3C3 HMG20B ZBTB7A XPA CSNK2B RUNX2 HIVEP3 USP39 ZNF766 ZCCHC17 ATF6B ZBTB38 ASPSCR1 ZKSCAN1 SNAI3 GRHPR POU2F2 USF2 MEF2A IVD MBD1 RLF GTF2B ZNF770 ZNF101 ZNF146 AHR LARP4 BACH2 POLE4 MSI2 DEAF1 TP53 AFF4 UTP18 GAR1 FOSL2 C19orf25 NR4A3 CCNT2 ZNF143 NR2C1 AKR1A1 CAT DHX36 DIS3 ZNF394 METTL14 TFDP2 TFAM ZNF22 ZNF581 ZNF688 ZNF24 RNF138 ZNF33B TRIM28 GIT2 PCK2 POLR2A CCDC25 ZBTB1 NR1D2 ZNF148 DDIT3 ASCC1 TFAP4 ARID5A ID1 RBM22 ZBED1 EP300 ECSIT ZNF326 PML GTF2F1 ZNF721 MRPL2 ZNF267 CEBPB PTPMT1 STAT4 METTL3 TIA1 MRPL1 CDC5L AGAP2 TBL1XR1 KLF9 ZNF800 PPP5C TMEM33 DMAP1 CFL2 STAT5A MRPS25 HOXB2 THAP11 ING3 TAF1 CNOT4 HBP1 TRMT1 TSN NMRAL1 ZNF655 RIOK2 RARA SIRT6 ZNF302 ZC3H7A PURA ATF2 MAP4K2 ZEB1 HDAC3 LAS1L LYL1 ZFP90 ATF1 MED30 CNOT3 ZNF524 ZHX1 BMAL1 NR4A1 ZNF107 RUNX1 MAFF NCBP2 DNTTIP1 SIN3A ADNP ZBTB24 PHTF1 CREB3L2 ZFX RUNX3 STAT6 KLRG1 CRTC2 NNT SMAD3 HIRIP3 ZNF410 AGGF1 RFXANK LARP1 MAPK1 RB1 SMARCA4 CBFB NFAT5 ELK1 VEZF1 GTF3C5 CEBPG NFE2L2 CREB3 RO60 RCOR1 NFKB1 MAZ KRABD5 ZNF76 ZNF276 VPS4B H2BC15 CREBZF CTNNB1 MYBL1 MBD4 ZNF622 R3HDM2 ZNF639 TBP CPSF4 KDM4C PDCD11 GABPA SP3 ZDHHC24 NR1H2 TOB2 PRNP ZNF138 PPP1R10 KDM2B ZNF33A NUP107 KDM5B MAGEF1 MDM2 MXI1 SMAD7 NFKB2 EGR1 CTBP1 BCL3 E2F4 MECP2 KDM2A PHF21A TBPL1 ELF2 NOC2L HCFC1 FOXN3 ZNF32 CREB1 RBMS1 YEATS4 ING4 LUZP1 SNAPC5 ELK4 EXOSC3 IRF9 HDAC8 GTPBP6 ELK3 NFATC1 ATF6 ZBTB20 RELA SP4 HIVEP2 VPS72 DNAJC21 ATF3 FOXN2 ZNF414 GTF2H3 ZNF281 FOSB RBPJ NFYB PDS5A ZBTB35 AHCTF1 ZNF830 ETV6 HLTF KLF12 SMAD2 KLF10 STAT5B XRCC1 ZNF791 AEBP2 GMEB1

Column: mmc2.xlsx-CD8_T_cell_gene_modules-TF
Genes (305): NR1H2 ZKSCAN1 CDC5L RBPJ PTPMT1 TRIM24 ZFX MECP2 AEBP2 ZNF426 ZNF692 ZNF91 BCL3 NFE2L2 ZNF652 AGGF1 RUNX2 RUNX1 ATF5 LUZP1 THAP1 LAS1L E2F4 BACH2 CTCF SMAD3 IRF9 C19orf25 HIVEP2 HIF1A PPP1R10 CPSF4 RFX5 DIS3 ZBTB25 ZNF276 ZNF146 RXRB ZRSR2 ZNF32 ZNF800 NCOR2 PHTF1 ECSIT NUP133 HMG20B VPS72 UBE2K CUX1 NCALD ZHX1 NUP107 ZFP90 TIA1 KRABD5 ZNF766 ZBTB11 KLF9 ADNP2 ZNF143 MAZ ZNF138 DNTTIP1 ZNF217 GTPBP6 CNOT4 MAGEF1 ELF2 ZNF10 TBL1XR1 SP3 GTF2F1 POU2F2 DNMT3A ZNF480 ARID5A RNF138 ZBTB24 KDM2A SP4 UBE2V1 LARP1 EGR1 NFKB1 GTF2B NOC2L ZC3H7A NNT SPI1 ING3 ZNF580 MSC FOXN2 ZNF524 CXXC1 MGA ZBTB2 CEBPG METTL14 HBP1 METTL3 ZNF335 GADD45A TMEM33 UBP1 PHF21A NFYB HIRIP3 CBFB ASPSCR1 WRNIP1 MLXIP TAF1 MAF HDAC3 ETV3 CTNNB1 ATF6 HIVEP3 TBPL1 SMAD7 JAZF1 GTF3C5 GRHPR KLF10 ZBTB35 DMAP1 TOB2 CREB3 ZNF22 EIF5A2 CTBP1 CREBZF SREBF2 FOXO3 THAP5 ACAA1 CEBPB ZNF430 AHCTF1 R3HDM2 TCF12 GTF2H3 DNAJC21 PIK3C3 BRF1 PRDM4 ZNF830 NR2C1 KDM4C MED30 MRPL2 ZNF267 SIRT6 MAP4K2 NR1D2 ZNF444 RAB18 IVD NR4A3 XRCC1 HCFC1 ZNF24 ZNF326 RFXANK SAP30 GABPA ZNF281 SIN3A MIOS RPS6KA5 CREB3L2 ZNF770 MRPL1 MCTP2 ZNF581 RNF114 ETV6 CSTF2 THAP11 TBP FOSL2 TFDP2 DEAF1 ELK4 NCBP2 E4F1 KLF13 RBM7 GMEB1 ZNF101 TP53 ZNF506 BMAL1 PDLIM5 MBD4 CCNT2 UTP18 WDR83 GOT1 RARA GLYCTK ZNF431 MBD2 ZNF688 KLF12 ATF2 ATF1 ZNF721 ZNF791 XPA SNAPC5 NR2C2 APEX2 GTPBP1 MAFF KDM2B ZBTB7A ZNF83 MBD1 TRIM28 E2F3 ZNF394 PBX4 NFKB2 MYNN NFYC TOPORS HMBOX1 ZNF639 LARP4 NR4A1 ZNF75A MDM2 GABPB1 ZNF92 STAT6 SETDB1 ZNF302 DUSP22 ZDHHC24 SMARCA4 TRMT1 NFAT5 ZBTB43 BAD ZNF451 AGAP2 ZNF76 SSBP3 ASCC1 OTUD4 PDS5A ING4 AHR DUS3L TIMM44 NFIC RBM22 ELK3 MRPS25 USF2 MBNL2 HDAC8 ZNF33A ATF3 NFATC1 PRDM1 PPP5C EP300 CRTC2 ZNF622 ZBTB44 FOXJ3 GAR1 CNOT3 MLX TRIM33 MYBL1 TSN MEF2A ZCCHC17 THRA PRNP ID1 DDIT3 ZNF296 STAT5A MSI2 SMAD5 RLF CYB5R1 ZBED1 ZNF600 ZNF264 ZBTB20 PRKAA1 VAMP3 ZNF831 SMAD2 PURA HTATIP2 STAT5B ZNF226 ZNF274

Column: mmc2.xlsx-Monocyte_gene_modules-TF
Genes (248): GTPBP6 RFXANK PCK2 MED30 NOC2L ZMIZ1 SMARCC1 H2BC21 TFE3 ELF2 UTP18 PRDM1 USF1 HSF1 E2F3 PDLIM5 GRHPR TOB2 ZNF467 AGGF1 ELF4 FIP1L1 MEF2D ZNF148 BATF HDAC3 MAZ TRPS1 RFX2 TERF1 GADD45A KLF9 ZBTB11 ATF7 NFAT5 RUVBL1 TMEM33 ZNF267 TBPL1 CNOT4 ZNF76 USF2 ARID5B FLI1 TSNAX ASH2L LARP4 RNASEH2C BCL11A JAZF1 ZDHHC24 MEF2A SIRT6 HOXB2 SMC3 TCF12 VEZF1 CXXC1 SSRP1 RFC2 CREB3 UBTF DNAJC21 RUFY3 ZBTB7B ZNF581 CEBPZ UBE2V1 SP1 MITF ZNF503 SMARCC2 CTBP2 RNF138 ARNT PHF21A MRPS25 DUS3L ZBTB16 SSBP3 CEBPG ZNF438 NR1D2 HIVEP2 FOSL2 SREBF2 GMEB1 ZNF791 CREBL2 SNAPC5 KIF22 TRIM28 ZC3H7A JDP2 MXD4 ZCCHC17 MSC FUBP1 VPS4B ZNF22 SNAI1 ZNF217 MAGEF1 POLD2 TSN BAD ZRSR2 ELK3 NFKB2 CCNT2 SUZ12 ECSIT VPS72 CTCF NFE2L2 ARID5A REST PSMD12 BCL6 MNT SOX4 HMG20B IRF3 MCTP2 GAR1 RELA RUNX3 TRMT1 NCOR2 GABPA KLF7 NFYC ZNF124 ZNF622 SMAD2 FOXN3 ETV3 SEMA4A PURA FOSL1 CCDC25 MZF1 ZNF24 CDK2AP1 FOXO3 MECP2 THAP11 PPARG ZBED6 TBL1XR1 ZFX RLF CDC5L APEX2 ATF6B XPA EGR2 SMARCA4 DHX36 ZNF577 CTBP1 ZNF324 H2BC15 POLR2A GTF2B PPP1R10 ZNF652 ZNF787 BDP1 R3HDM2 ZNF429 CSNK2B PDE6H ZNF800 GTF2F1 MRPL2 DDIT3 SMAD3 MTF1 TCF4 ZNF281 PQBP1 EXOSC3 ZKSCAN1 POLE3 DUSP22 RARA TFAM NMRAL1 MAF ARID3A ZNF655 HDAC2 KDM2A CREB1 RCOR1 MRPL1 HBP1 BBX HDAC1 STAT5A ZBED1 UBP1 TFEB ZBTB38 SP3 CTNNB1 PRNP NFE2L1 DR1 ZBTB43 ZHX1 ZBTB35 MDM2 PTPMT1 ZNF524 RO60 HCFC1 RBM22 ZNF580 CYB5R1 ATF6 NFIC DMAP1 TSC22D4 ESRRA DAZAP1 ODC1 GTF2H3 IVD CBFB FOXP1 MAFG ASCL2 CEBPA ATF2 ZNF394 GTPBP1 SMARCB1 CLK1 KLF11 KLF5 ING4 MLXIP E2F4 IRF9 NME1 MXD3

Column: mmc2.xlsx-NK_cell_gene_modules-TF
Genes (349): ZXDC MXD1 SETBP1 LARP1 CEBPB CENPB NCOR2 SSBP3 ASPSCR1 ZNF506 H2BC15 ADNP EIF5A2 CCNT2 ZBTB7A ATF3 PQBP1 ZNF281 NFAT5 ZNF326 ZNF224 ZNF875 ZNF708 CLOCK HMG20A ZNF430 NFYB E2F4 RARA GTF3C5 KDM2A ZNF831 SPI1 SOCS4 ZNF580 MEF2C ZNF317 ZNF83 BMAL1 IRF5 ZNF426 CEBPG PRDM1 TCF12 MTF1 GTPBP6 ZNF718 ZBTB20 ZNF101 NFKB2 ZNF37A MAGEF1 R3HDM2 ZNF76 HIVEP2 ZNF75A SIRT6 SETDB1 ZNF880 HCFC1 ZNF264 ATF6 ZNF821 ZNF33A TGIF1 ZNF195 GTF2A1 PBX2 ZNF266 KLF12 KDM2B HDAC8 SREBF2 ZNF362 SPATS2 FEZ1 MEF2D ZNF92 GTPBP1 TBL1XR1 PTPMT1 TRIM24 ARID5B RBPJ ZFP14 KLF10 DNMT3A ZKSCAN1 GOT1 MBD1 ELK3 ZNF749 ZNF431 LUZP1 MSI2 NR4A3 NOC2L NNT ZNF236 UTP18 ZNF493 MRPL2 ZNF770 ATF2 SIN3A HIVEP3 APEX2 SOX4 CXXC1 NUP133 UBE2V1 STAU2 TMEM33 BCL11B TBPL1 CYB5R1 CTBP1 PDS5A ODC1 GMEB1 ING3 ZNF836 ZBTB38 RLF MYBL1 KLF9 OTUD4 ETV3 BACH1 ZCCHC17 ETFB MXD4 BRF1 PDLIM5 ZNF267 BNC2 ZNF296 PRKAA1 CREB3L2 ZNF600 MSRA NCALD ECSIT KRABD5 ZBTB43 GABPA ZNF688 KLF13 RFX5 TP53 AHCTF1 SMAD4 ZNF146 FOXO3 GABPB1 CTNNB1 KLF3 ZFP90 DNTTIP1 SP1 CREB1 DAB2 ZBTB4 VAMP3 LARP4 ZNF830 NRF1 ZC3H7A NFE2L2 RB1 DGCR8 RNF138 EP300 AGAP2 PIK3C3 ZNF91 MAF ATF1 RFXANK NR2C1 RUNX1 ZNF451 ZNF226 HMG20B SMAD2 MAZ GAR1 ZBTB44 DBP MBD2 CPSF4 TFEB TOB2 PKNOX1 GTF2H3 PURA MEF2A ELF4 ZNF611 ZNF335 DMAP1 ZSCAN18 THAP11 NR4A1 ZNF652 ZNF414 ZBTB24 FOXO1 ELK4 ZNF480 SMAD7 BACH2 ZFX IKZF2 WDR83 NFIC SMAD3 AGGF1 DIS3 ZNF394 E4F1 MGA IRF9 SP4 RAB18 MEX3C GTF3C2 CBFA2T2 SP3 MBNL2 WRNIP1 POU2F1 ZNF683 E2F3 CNOT4 ZNF217 ZNF276 CREBZF ZNF791 NR1D2 DEAF1 ZBED1 ZNF32 TIMM44 ID1 METTL3 RXRA HDAC3 TRMT1 VEZF1 TAF1 LCORL KDM5B RPS6KA5 DUS3L CSTF2 ZNF524 UBP1 ZNF160 EGR1 USF1 ETV6 IRF3 MRPL1 ZNF274 KDM4C ZNF444 ZNF766 CNOT3 STAT5B ING4 RBM7 MZF1 USF2 NUP107 KDM4B ZNF302 RCOR1 HOXB2 ZNF622 HOXB4 PDCD11 MYNN TRIM28 SMUG1 IVD NR2C2 HBP1 DUSP22 RXRB NFE2L1 FOXJ3 GADD45A ZNF677 ZNF138 TBP ZNF581 ZNF143 CREB3 XRCC1 ZNF44 HES6 FOSL2 CRTC2 SMAD5 STAT5A ASCC1 TOPORS CUX1 ZBTB25 TSN TRIM33 DDIT3 ZRSR2 ZNF746 CBFB METTL14 BANP ZBTB2 SRBD1 MLXIP ZNF410 PHF21A NF1 LAS1L HMBOX1 ZBTB35 ZHX1 C19orf25 ZNF331 PHTF1 ZNF10 AEBP2 GIT2 ZNF384 ZNF692 BCL3 POU2F2 MBD4 THAP5 ZNF429 THAP1 ATF5 ZNF721 TIA1 ZBTB1 ZNF84 ZNF639 ZDHHC5

Column: mmc2.xlsx-Plasmablast_gene_modules-TF
Genes (435): ZNF761 TRIM24 ZNF121 GTF3C2 C19orf25 RUNX1 ZFX HSF2 TFEB HIC2 RBM7 SOCS4 ZBTB48 MIXL1 ZNF324 TRIM66 ZNF215 FOXK1 HDAC8 WRNIP1 ZNF460 CDK2AP1 RUFY3 EIF5A2 HINFP PICK1 ZNF35 SIRT6 GZF1 RCOR1 ZNF789 RXRB ID1 ZHX1 ADNP2 ZNF26 CREM ZFPM1 ZNF33B ATF7 RORA ZNF254 ZNF654 ASPSCR1 ZNF408 ZNF611 ZBTB45 ASCC1 NPDC1 BAD ZBTB17 NFIC RFX7 DBP MEF2A NFE2L3 UBE2V1 ZNF669 METTL14 NR2C1 PRNP ZNF655 ZBTB11 ZNF101 GPAM ZFP91 ZNF410 MEF2D DNMT3A FOXO1 ZNF274 MTF1 HES1 XRCC4 OTUD4 PKNOX1 THAP1 ADNP ZNF217 ZNF195 ZNF276 WDR83 ZNF875 PPARA ARID5A ID2 CLOCK TBX21 ZEB1 ZFP64 NFE2L1 ZNF263 MNT SP1 XPA ZBTB35 ZNF91 ZNF587 HIVEP2 ZNF740 ZSCAN2 HMG20A LCORL ZBTB2 GMEB1 TRIM33 PRDM15 ZNF407 FOXJ3 NR3C1 CREBZF SSBP3 VEZF1 SETBP1 ZNF335 KAT2A MAPK1 KDM4A ETV2 ZNF251 ZNF75A ZNF692 RFX5 BACH2 ZNF526 ANXA1 ZNF124 ZNF264 MAFG DDX20 ZBTB24 ZNF544 ZBED6 MSC MLXIP ZNF84 RBAK ZNF296 USF2 NFATC3 ZNF821 RBPJ ZNF426 ZBTB43 ZC3H11A ASH2L BRF1 TGIF2 MSRA ZNF90 CRTC2 ZNF507 DGCR8 IRF5 BCL11A GTPBP1 E2F6 ZNF567 GABPA ZNF841 ZSCAN16 TOPORS CIC GIT2 ZNF880 ZNF236 SP4 IRF9 CBX7 ZNF160 AGMAT ZNF480 STAU2 MTA3 STAT6 ZNF429 PHTF1 ZNF675 ZNF12 RFXAP PIK3C3 REL ZNF532 LUZP1 IRF8 CREB3L4 HIVEP1 ZNF445 DDIT3 MECP2 ZNF791 ZNF689 SETDB1 FOSB JDP2 ZNF814 UBP1 ZNF678 AEBP2 YOD1 MBTPS2 ELF2 SMAD4 ZNF141 MEX3C PBX2 ZNF85 ZNF267 FOXK2 CSTF2 SNAPC5 ZNF281 ZNF394 ZNF227 ZKSCAN1 SMAD5 ZNF506 ERF RARA ZFY ZNF493 ZBTB20 SRF ZNF836 ZNF557 TERF1 ZNF397 TP53 RREB1 ZNF621 EGR1 ZNF226 ZNF586 MCTP2 ZNF10 ZNF770 GFI1 MXD1 ELK3 PAXIP1 CEBPD R3HDM2 FOXP1 PHF21A NFAT5 SIN3A ZNF746 ZNF282 ZNF148 ZNF519 SCMH1 NFYA ZDHHC5 DMAP1 H2BC21 ZNF248 ZNF431 ZNF714 CNOT6 FIZ1 GLYCTK ATF1 CFL2 ZNF787 ELK4 TRIM21 KLF12 RFX3 GLI4 ATF2 BACH1 CBFA2T2 SRBD1 ZNF76 TFE3 ZNF664 SMUG1 USF1 SREBF2 ZNF302 MESP1 ING4 E2F3 NR1D2 IVD TOB2 KLRG1 ZNF830 PRDM4 CYB5R1 NFATC2 AVEN PURA PIR THAP5 ZBTB40 ZNF143 RFX1 ZMIZ1 ZC3H7A MYNN AGAP2 ZNF317 ZNF749 RUNX3 NUAK2 PPP2R3B ZKSCAN5 BANP TSNAX RBBP5 ZNF37A ZNF684 PHF8 NCOR2 ZNF414 NR2C2 VDR ZNF341 ZNF280D ESRRA ETV3 ESR1 POU2F1 ARID3B MAP4K2 MSI2 ZSCAN5A KDM4C PDLIM5 MZF1 TFCP2 ZNF41 ZFP62 RLF GTF2H3 ZNF600 BRF2 ZNF384 PDCD11 ZBTB44 KRABD5 ZHX2 ZNF672 E2F5 ZNF490 STAT5B ZNF780A ARNT ZNF48 KDM5D PLAG1 ZNF138 ZNF3 ZNF444 NR4A2 ZNF44 ZNF100 NUP133 KDM4B RPS6KA5 ZNF668 ZNF574 TP73 ZNF708 ZNF688 CREBL2 ZBTB25 ZNF721 PLAGL2 ZNF331 HMBOX1 ZBED1 ZNF32 IKZF5 ZNF174 ZNF107 ZNF430 ZNF766 ZNF275 SREBF1 SMAD2 PRKAA1 KDM2B HDAC6 VAMP3 ZNF552 DUS3L CCNT2 ZRSR2 NR1H3 BMAL2 GMEB2 E4F1 ZNF224 HOMEZ FOXO3 CNOT3 SP2 SNAPC4 TFDP2 ZNF524 ZNF33A POLR3A TBP ZBTB1 BHLHE41 MIOS NF1 MGA HCFC2 ZNF652 ZXDC ZBTB7B NNT KDM5B ZNF92 ZNF451 TAF1 RUNX2 ZNF562 ING3 SOX4 ZNF561 PAX5 GABPB1 ZNF592 ZNF398 CENPB DEAF1 ZNF598 MYPOP NRF1 ZNF266 TERF2

Column: mmc2.xlsx-Meta_analysis_-_Means-genes; mmc2.xlsx-Meta_analysis_-_SD-genes
Genes (385): TLE5 HSP90AA1 PEBP1 CYP27A1 SVIL CTSD HLA-DQA2 PARP14 METRNL BASP1 RPL28 PTPRC MIB1 ISG15 TENT5A PHLDA1 RILPL2 ACP5 IER5 DUSP5 PLXNC1 HSPD1 GCA TALDO1 SDCBP RPL27A RPL38 MKNK1 CFL1 NIBAN1 VIM KLF4 SPHK1 FNIP2 MNDA TIMP1 CALHM6 ZFAND2A RPL32 RPL19 ALDH2 C1QA CLEC7A RNF13 RPLP2 TXN VPS8 DECR1 RPL35A CXCL1 SERTAD1 IL1B CR1 IFITM2 SPINT2 CD37 RPL8 IVNS1ABP ANXA3 IRF7 ALOX5 COXFA4L3 TUBB LYZ TREM1 NBN NECTIN2 APOC1 MGAT1 SOCS1 CXCL8 LY96 VSIG4 FGL2 ATF5 ATP1B3 PDLIM1 TMSB10 KCTD12 RSAD2 DEFB1 DUSP2 SPP1 PLAAT3 RPL35 HSPA1B EVI2B CREB5 LTA4H HLA-DQB1 S100P RAP2B MAFB RPL37A IFI27 UBC CD9 BCL6 ANKRD12 RRBP1 H3-3A CCL2 RASSF2 HNRNPC GLRX DHFR FKBP4 GCH1 EREG HSPA8 MRC1 C1QC ARRB2 SDC4 CARD16 LILRB2 PILRA AREG CLEC2B CYSTM1 GADD45B CNBP ID2 SFPQ MAP4K4 VNN2 NSMAF TIPARP CMTM2 FCN1 ASAH1 ATP8B4 MGST3 SAMSN1 CCL3L1 YPEL3 LCP2 RALGAPA2 BST2 GIMAP7 WAC PHACTR1 TPM4 CTSZ BAG3 JUND DNAJA4 RPL27 LITAF ANKRD22 GCHFR PI3 LILRB4 CALR C1QB RAC2 SEC22B YBX3 ALPL CKS2 SGK1 RNF149 HCAR2 DNAJB1 LTB MBP PNP CAT FOLR3 IL1RN PRKDC HLA-DQA1 STX3 PSAP RPS24 ARHGAP15 S100A12 MARCO APOE MCEMP1 SERF2 MYO1G TYMP LIMK2 CCL3 HMGN3 EMP3 ANP32A CKLF SERPINB9 PAG1 MME RBP4 RESF1 TNF UBE2Z ISCU IER3 NR4A1 HSPA6 GMFG ACTB ARF6 EGR1 MXD1 GBP1 PTEN PRKCB SLCO2B1 ATP6V0E1 RPS15 CITED2 NOP10 LPCAT1 LSP1 HSPH1 CXCL10 ANXA1 EDN1 ALDH1A2 LDHB CDKN1A IL4I1 RPL10 UBE2B AHNAK NCF2 CCL7 KCNJ15 ZNF292 CORO1A MT2A ELF2 HLA-DRA VMO1 SOCS3 FNTA AHR GBP5 TREM2 DPEP2 TNFAIP6 F13A1 RPS2 DOCK5 PLEKHO1 KCNAB2 RIPOR2 IFIT3 SERPINH1 PREX1 FBXL5 ARHGAP26 SH3BGRL3 ANXA5 ENTPD1 HBB EMP1 IFIT2 NAMPT SRGN THBS1 RNF24 S100A6 TGFBI CEBPB HSPA1A CST7 TMEM154 P2RX7 MGAM YPEL5 CSF3R CACYBP CCL8 PLK2 WIPF1 HNRNPA2B1 GNG2 NUPR1 SERINC3 PELI1 FBP1 ALOX5AP RPL13A HSP90AB1 CYFIP2 PPCDC TNFSF10 RPL13 TDP2 HAVCR2 CD81 CRYAB ATP6V0C GABARAPL2 VAMP5 IRF1 NR4A2 PLEK HBEGF PEA15 CCL18 IL1RAP FCGR3B LYST RTF2 SLC26A3 AKR1B1 XPO6 H1-10 RPS11 SLPI DNAJA1 SLC45A4 APOBEC3A LGALS1 CYTIP TNFSF13 CLU SDS CXCL11 CXCR2 PTMA S100A10 CTSL PROK2 AIF1 CEBPD RPS8 DENND3 PPP2R5C RASGEF1B ADGRG3 CIMAP1B RNASE2 ITM2B CLK1 RPS3 CCL20 HCAR3 MCTP2 GPNMB GSTO1 ISG20 KATNBL1 INSIG1 JAML CPD HSPB1 CALM1 DUSP6 CD300E CXCR4 SORL1 STK4 HSPE1 ZDHHC18 EIF4G2 PLAU CIRSR RPS19 OTUD1 WARS1 SMCHD1 RPL18 INO80D ATF3 SRPK1 RPL29 RPL15 FABP4 CLEC4A AGTPBP1 CCL4 JUN CTSB IFI6 LILRB1 RPL11 CST3 RPS16 SMG7 GSN RPL36
